Gene lists read by software from the paper's tables and supplementary files (Rummagene). Names were converted to human gene symbols, whatever the organism studied; row order is not kept.

Genes (18): IP6K2 IFNAR2 GADD45B UNC93B1 IFNAR1 IFNGR1 CCL4 FITM1 SOCS1 REC8 IRF8 CCL5 AIF1 IFNGR2 RBCK1 TMEM140 PARP10 CCL3
Column: lqaf179_supplemental_file.pdf-3-Unnamed_0

Genes (18): GADD45B IFNGR1 PARP10 CCL5 SOCS1 IFNAR2 UNC93B1 CCL4 AIF1 RBCK1 REC8 IFNGR2 IRF8 IFNAR1 PML IP6K2 FITM1 TMEM140
Column: lqaf179_supplemental_file.pdf-5-Unnamed_0

Paper: PMC12684399
